Paper: PMC11429458
Source: Rummagene, which extracts columns of genes from supplementary tables. Genes are given as human symbols even where the study used another organism, and not in the table's order.

Column: mmc1.xlsx-C_GPNMBhigh_sigatures-Unnamed_1
Genes (5): ARG1, FABP5, GPNMB, HMOX1, SPP1

Column: mmc6.xlsx-D_hpm0_mono_vs_co_down_TUMOR-Unnamed_10
Genes (7): ADAM22, ADAMTSL1, GPRIN3, LGR6, PAPPA, RSAD2, SPTA1
